Paper: PMC7667198
Source: Rummagene, which extracts columns of genes from supplementary tables. Genes are given as human symbols even where the study used another organism, and not in the table's order.

Column: ott-13-11571.nxml--Gene
Caption: (20p12.1) and SERPINI1 (3q26.1) for validation by real-time PCR. Primers sequences are listed in **Table 4**  The Primers Used for Real-Time PCR with Their SequenceFLT1FBXW7MAPK3FGFR1TP53SLC20A2MACROD2SERPINI1
Genes (8): FBXW7 FGFR1 FLT1 MACROD2 MAPK3 SERPINI1 SLC20A2 TP53
